Paper: PMC5550424 (part 13 of 14)
Gene lists read by software from the paper's tables and supplementary files (Rummagene). Names were converted to human gene symbols, whatever the organism studied; row order is not kept.

Column: 41467_2017_212_MOESM4_ESM.xlsx-Hematlas-Genesets-Unnamed_888
Caption: to compute the associations of each ncRNA with over 6000 gene sets18 (Supplementary Data **3**)  Supplementary Data 3
Genes (5): EML5, HLA-F, HOXD13, IRF2BP2, LAYN

Column: 41467_2017_212_MOESM4_ESM.xlsx-Hematlas-Genesets-Unnamed_889
Caption: to compute the associations of each ncRNA with over 6000 gene sets18 (Supplementary Data **3**)  Supplementary Data 3
Genes (5): DENND3, PGR, PRR11, PYY, TRIM25

Column: 41467_2017_212_MOESM4_ESM.xlsx-Hematlas-Genesets-Unnamed_890
Caption: to compute the associations of each ncRNA with over 6000 gene sets18 (Supplementary Data **3**)  Supplementary Data 3
Genes (5): CACNA1B, CEP55, CXCL14, HOXD3, SLC16A3

Column: 41467_2017_212_MOESM4_ESM.xlsx-Hematlas-Genesets-Unnamed_892
Caption: to compute the associations of each ncRNA with over 6000 gene sets18 (Supplementary Data **3**)  Supplementary Data 3
Genes (5): APLN, ATP1A3, EDEM1, LHX8, SOX17

Column: 41467_2017_212_MOESM4_ESM.xlsx-Hematlas-Genesets-Unnamed_893
Caption: to compute the associations of each ncRNA with over 6000 gene sets18 (Supplementary Data **3**)  Supplementary Data 3
Genes (5): DLX3, DUOXA2, GNA14, HSD17B6, SEC24D

Column: 41467_2017_212_MOESM4_ESM.xlsx-Hematlas-Genesets-Unnamed_894
Caption: to compute the associations of each ncRNA with over 6000 gene sets18 (Supplementary Data **3**)  Supplementary Data 3
Genes (5): BARHL2, ECT2, F2R, IL15RA, LHX2

Column: 41467_2017_212_MOESM4_ESM.xlsx-Hematlas-Genesets-Unnamed_896
Caption: to compute the associations of each ncRNA with over 6000 gene sets18 (Supplementary Data **3**)  Supplementary Data 3
Genes (5): ADGRL3, CCDC126, ISOC1, SLCO2A1, UCN

Column: 41467_2017_212_MOESM4_ESM.xlsx-Hematlas-Genesets-Unnamed_897
Caption: to compute the associations of each ncRNA with over 6000 gene sets18 (Supplementary Data **3**)  Supplementary Data 3
Genes (5): BEND3, CSMD2, HLX, MT1B, SLC66A1

Column: 41467_2017_212_MOESM4_ESM.xlsx-Hematlas-Genesets-Unnamed_898
Caption: to compute the associations of each ncRNA with over 6000 gene sets18 (Supplementary Data **3**)  Supplementary Data 3
Genes (5): AMZ2, CRLF1, KCNJ3, MEST, SLC6A3

Column: 41467_2017_212_MOESM4_ESM.xlsx-Hematlas-Genesets-Unnamed_899
Caption: to compute the associations of each ncRNA with over 6000 gene sets18 (Supplementary Data **3**)  Supplementary Data 3
Genes (5): CPAP, DRAM1, H4C3, LY6H, MYF6

Column: 41467_2017_212_MOESM4_ESM.xlsx-Hematlas-Genesets-Unnamed_900
Caption: to compute the associations of each ncRNA with over 6000 gene sets18 (Supplementary Data **3**)  Supplementary Data 3
Genes (5): DLX1, HOXB7, KCNA3, LAMP2, REC8

Column: 41467_2017_212_MOESM4_ESM.xlsx-Hematlas-Genesets-Unnamed_901
Caption: to compute the associations of each ncRNA with over 6000 gene sets18 (Supplementary Data **3**)  Supplementary Data 3
Genes (5): EIF4E3, HS6ST3, IGFBP3, MCHR2, NR1H3

Column: 41467_2017_212_MOESM4_ESM.xlsx-Hematlas-Genesets-Unnamed_904
Caption: to compute the associations of each ncRNA with over 6000 gene sets18 (Supplementary Data **3**)  Supplementary Data 3
Genes (5): DNAJB4, HSF4, MCM10, PRRT1, SLC46A2

Column: 41467_2017_212_MOESM4_ESM.xlsx-Hematlas-Genesets-Unnamed_905
Caption: to compute the associations of each ncRNA with over 6000 gene sets18 (Supplementary Data **3**)  Supplementary Data 3
Genes (5): HPCAL4, NKX6-1, PRKCH, RANBP3, USB1

Column: 41467_2017_212_MOESM4_ESM.xlsx-Hematlas-Genesets-Unnamed_906
Caption: to compute the associations of each ncRNA with over 6000 gene sets18 (Supplementary Data **3**)  Supplementary Data 3
Genes (5): FEZF2, HCN4, INSIG2, KCNK13, RPA3

Column: 41467_2017_212_MOESM4_ESM.xlsx-Hematlas-Genesets-Unnamed_907
Caption: to compute the associations of each ncRNA with over 6000 gene sets18 (Supplementary Data **3**)  Supplementary Data 3
Genes (5): B3GNT5, KIRREL3, PIGZ, PITX2, PKP1

Column: 41467_2017_212_MOESM4_ESM.xlsx-Hematlas-Genesets-Unnamed_908
Caption: to compute the associations of each ncRNA with over 6000 gene sets18 (Supplementary Data **3**)  Supplementary Data 3
Genes (5): CGB8, CLSTN2, GPANK1, TENT5A, TSLP

Column: 41467_2017_212_MOESM4_ESM.xlsx-Hematlas-Genesets-Unnamed_909
Caption: to compute the associations of each ncRNA with over 6000 gene sets18 (Supplementary Data **3**)  Supplementary Data 3
Genes (5): COL9A2, EML5, FEZ1, KIF2C, PRKCE

Column: 41467_2017_212_MOESM4_ESM.xlsx-Hematlas-Genesets-Unnamed_910
Caption: to compute the associations of each ncRNA with over 6000 gene sets18 (Supplementary Data **3**)  Supplementary Data 3
Genes (5): CSF1, NEK6, PCGF5, PCSK1N, PDSS2

Column: 41467_2017_212_MOESM4_ESM.xlsx-Hematlas-Genesets-Unnamed_912
Caption: to compute the associations of each ncRNA with over 6000 gene sets18 (Supplementary Data **3**)  Supplementary Data 3
Genes (5): C17orf100, DSC3, LMX1B, PHF19, SLC15A3

Column: 41467_2017_212_MOESM4_ESM.xlsx-Hematlas-Genesets-Unnamed_913
Caption: to compute the associations of each ncRNA with over 6000 gene sets18 (Supplementary Data **3**)  Supplementary Data 3
Genes (5): EHD1, INA, LRRC20, NKX2-3, TBX1

Column: 41467_2017_212_MOESM4_ESM.xlsx-Hematlas-Genesets-Unnamed_914
Caption: to compute the associations of each ncRNA with over 6000 gene sets18 (Supplementary Data **3**)  Supplementary Data 3
Genes (5): BCAN, MRPS25, PAX8, SFRP4, USE1

Column: 41467_2017_212_MOESM4_ESM.xlsx-Hematlas-Genesets-Unnamed_915
Caption: to compute the associations of each ncRNA with over 6000 gene sets18 (Supplementary Data **3**)  Supplementary Data 3
Genes (5): INSRR, NEMP1, PHC1, RASEF, TRIM36

Column: 41467_2017_212_MOESM4_ESM.xlsx-Hematlas-Genesets-Unnamed_916
Caption: to compute the associations of each ncRNA with over 6000 gene sets18 (Supplementary Data **3**)  Supplementary Data 3
Genes (5): ACAN, CHN2, MGAT2, RTL4, SLF1

Column: 41467_2017_212_MOESM4_ESM.xlsx-Hematlas-Genesets-Unnamed_918
Caption: to compute the associations of each ncRNA with over 6000 gene sets18 (Supplementary Data **3**)  Supplementary Data 3
Genes (5): C1orf94, CSMD1, HTRA4, PIP4P2, PTGR2

Column: 41467_2017_212_MOESM4_ESM.xlsx-Hematlas-Genesets-Unnamed_919
Caption: to compute the associations of each ncRNA with over 6000 gene sets18 (Supplementary Data **3**)  Supplementary Data 3
Genes (5): LPL, NKD1, QTMAN, TP73, VAMP4

Column: 41467_2017_212_MOESM4_ESM.xlsx-Hematlas-Genesets-Unnamed_920
Caption: to compute the associations of each ncRNA with over 6000 gene sets18 (Supplementary Data **3**)  Supplementary Data 3
Genes (5): CDK14, EPHA7, PAX9, PPP1R13B, RFTN1

Column: 41467_2017_212_MOESM4_ESM.xlsx-Hematlas-Genesets-Unnamed_921
Caption: to compute the associations of each ncRNA with over 6000 gene sets18 (Supplementary Data **3**)  Supplementary Data 3
Genes (5): AHRR, CGB7, CLTRN, LTBP2, RPS10

Column: 41467_2017_212_MOESM4_ESM.xlsx-Hematlas-Genesets-Unnamed_922
Caption: to compute the associations of each ncRNA with over 6000 gene sets18 (Supplementary Data **3**)  Supplementary Data 3
Genes (5): ASB9, DYNC1I1, GFPT2, GREB1L, GRIN2D

Column: 41467_2017_212_MOESM4_ESM.xlsx-Hematlas-Genesets-Unnamed_923
Caption: to compute the associations of each ncRNA with over 6000 gene sets18 (Supplementary Data **3**)  Supplementary Data 3
Genes (5): ATF3, ATP1B1, GYG1, HOXB3, MAL

Column: 41467_2017_212_MOESM4_ESM.xlsx-Hematlas-Genesets-Unnamed_924
Caption: to compute the associations of each ncRNA with over 6000 gene sets18 (Supplementary Data **3**)  Supplementary Data 3
Genes (5): CDC42EP4, GLCE, NEUROG3, NR2F2, RIMKLA

Column: 41467_2017_212_MOESM4_ESM.xlsx-Hematlas-Genesets-Unnamed_925
Caption: to compute the associations of each ncRNA with over 6000 gene sets18 (Supplementary Data **3**)  Supplementary Data 3
Genes (5): CIDEA, CYP27B1, DLGAP5, HTR2C, PPT2

Column: 41467_2017_212_MOESM4_ESM.xlsx-Hematlas-Genesets-Unnamed_926
Caption: to compute the associations of each ncRNA with over 6000 gene sets18 (Supplementary Data **3**)  Supplementary Data 3
Genes (5): GAD2, MRPS30, PIP5K1B, SOX14, TBL1XR1

Column: 41467_2017_212_MOESM4_ESM.xlsx-Hematlas-Genesets-Unnamed_927
Caption: to compute the associations of each ncRNA with over 6000 gene sets18 (Supplementary Data **3**)  Supplementary Data 3
Genes (5): ADGRL3, GBA1, GRIK3, HOXC13, SLC2A13

Column: 41467_2017_212_MOESM4_ESM.xlsx-Hematlas-Genesets-Unnamed_928
Caption: to compute the associations of each ncRNA with over 6000 gene sets18 (Supplementary Data **3**)  Supplementary Data 3
Genes (5): B4GALNT1, FOXF1, SRPX2, ULBP1, YWHAH

Column: 41467_2017_212_MOESM4_ESM.xlsx-Hematlas-Genesets-Unnamed_929
Caption: to compute the associations of each ncRNA with over 6000 gene sets18 (Supplementary Data **3**)  Supplementary Data 3
Genes (5): CACNA1G, HAND2, PPIF, RIPK3, SSRP1

Column: 41467_2017_212_MOESM4_ESM.xlsx-Hematlas-Genesets-Unnamed_930
Caption: to compute the associations of each ncRNA with over 6000 gene sets18 (Supplementary Data **3**)  Supplementary Data 3
Genes (5): COX6B2, HOXA4, NARS2, OXCT1, RAB9B

Column: 41467_2017_212_MOESM4_ESM.xlsx-Hematlas-Genesets-Unnamed_931
Caption: to compute the associations of each ncRNA with over 6000 gene sets18 (Supplementary Data **3**)  Supplementary Data 3
Genes (5): BLCAP, DGKI, HOXB6, HS3ST4, SEMA5A

Column: 41467_2017_212_MOESM4_ESM.xlsx-Hematlas-Genesets-Unnamed_932
Caption: to compute the associations of each ncRNA with over 6000 gene sets18 (Supplementary Data **3**)  Supplementary Data 3
Genes (5): ALDH1L1, CETN3, FGF9, IKZF3, PCDH7

Column: 41467_2017_212_MOESM4_ESM.xlsx-Hematlas-Genesets-Unnamed_933
Caption: to compute the associations of each ncRNA with over 6000 gene sets18 (Supplementary Data **3**)  Supplementary Data 3
Genes (5): CREB3L4, DRD5, MLKL, PPP1R13B, TRADD

Column: 41467_2017_212_MOESM4_ESM.xlsx-Hematlas-Genesets-Unnamed_934
Caption: to compute the associations of each ncRNA with over 6000 gene sets18 (Supplementary Data **3**)  Supplementary Data 3
Genes (5): CACNA1G, ENTPD7, IK, PIGZ, ZNF365

Column: 41467_2017_212_MOESM4_ESM.xlsx-Hematlas-Genesets-Unnamed_935
Caption: to compute the associations of each ncRNA with over 6000 gene sets18 (Supplementary Data **3**)  Supplementary Data 3
Genes (5): AQP3, JMJD1C, MRPL1, SLC6A3, SYNE1

Column: 41467_2017_212_MOESM4_ESM.xlsx-Hematlas-Genesets-Unnamed_937
Caption: to compute the associations of each ncRNA with over 6000 gene sets18 (Supplementary Data **3**)  Supplementary Data 3
Genes (5): ANGPTL4, FAM43B, FAM78A, HS3ST3B1, MESP1

Column: 41467_2017_212_MOESM4_ESM.xlsx-Hematlas-Genesets-Unnamed_938
Caption: to compute the associations of each ncRNA with over 6000 gene sets18 (Supplementary Data **3**)  Supplementary Data 3
Genes (5): AATF, ETS2, NUDT1, PODN, STXBP6

Column: 41467_2017_212_MOESM4_ESM.xlsx-Hematlas-Genesets-Unnamed_939
Caption: to compute the associations of each ncRNA with over 6000 gene sets18 (Supplementary Data **3**)  Supplementary Data 3
Genes (5): CDKN3, DNMT3B, TMEM59L, TRH, ZFHX3

Column: 41467_2017_212_MOESM4_ESM.xlsx-Hematlas-Genesets-Unnamed_940
Caption: to compute the associations of each ncRNA with over 6000 gene sets18 (Supplementary Data **3**)  Supplementary Data 3
Genes (5): CUL4A, OSTC, SLC10A4, WNT6, ZNF644

Column: 41467_2017_212_MOESM4_ESM.xlsx-Hematlas-Genesets-Unnamed_941
Caption: to compute the associations of each ncRNA with over 6000 gene sets18 (Supplementary Data **3**)  Supplementary Data 3
Genes (5): CWH43, OTOP3, PAK6, PPIC, PSD2

Column: 41467_2017_212_MOESM4_ESM.xlsx-Hematlas-Genesets-Unnamed_942
Caption: to compute the associations of each ncRNA with over 6000 gene sets18 (Supplementary Data **3**)  Supplementary Data 3
Genes (5): LBX1, NRGN, SMYD3, TBXAS1, TLX1

Column: 41467_2017_212_MOESM4_ESM.xlsx-Hematlas-Genesets-Unnamed_943
Caption: to compute the associations of each ncRNA with over 6000 gene sets18 (Supplementary Data **3**)  Supplementary Data 3
Genes (5): ATOH1, ECEL1, FOXQ1, KLF4, PMF1

Column: 41467_2017_212_MOESM4_ESM.xlsx-Hematlas-Genesets-Unnamed_944
Caption: to compute the associations of each ncRNA with over 6000 gene sets18 (Supplementary Data **3**)  Supplementary Data 3
Genes (5): AMOT, APBB2, SIX6, STK32B, USP36

Column: 41467_2017_212_MOESM4_ESM.xlsx-Hematlas-Genesets-Unnamed_945
Caption: to compute the associations of each ncRNA with over 6000 gene sets18 (Supplementary Data **3**)  Supplementary Data 3
Genes (5): DIO3, FIS1, KCND3, SEC22C, TUBA8

Column: 41467_2017_212_MOESM4_ESM.xlsx-Hematlas-Genesets-Unnamed_947
Caption: to compute the associations of each ncRNA with over 6000 gene sets18 (Supplementary Data **3**)  Supplementary Data 3
Genes (5): ACBD5, GINS2, GIPC2, HOXA6, PLPPR1

Column: 41467_2017_212_MOESM4_ESM.xlsx-Hematlas-Genesets-Unnamed_948
Caption: to compute the associations of each ncRNA with over 6000 gene sets18 (Supplementary Data **3**)  Supplementary Data 3
Genes (5): FIBP, NFIX, PRICKLE1, RGL1, ROBO3

Column: 41467_2017_212_MOESM4_ESM.xlsx-Hematlas-Genesets-Unnamed_949
Caption: to compute the associations of each ncRNA with over 6000 gene sets18 (Supplementary Data **3**)  Supplementary Data 3
Genes (5): CFAP184, NFE2L1, NRXN3, TMEM132E, TUBA4A

Column: 41467_2017_212_MOESM4_ESM.xlsx-Hematlas-Genesets-Unnamed_950
Caption: to compute the associations of each ncRNA with over 6000 gene sets18 (Supplementary Data **3**)  Supplementary Data 3
Genes (5): ALOX5, ATF3, INHBA, KIF20B, MGAT5B

Column: 41467_2017_212_MOESM4_ESM.xlsx-Hematlas-Genesets-Unnamed_951
Caption: to compute the associations of each ncRNA with over 6000 gene sets18 (Supplementary Data **3**)  Supplementary Data 3
Genes (5): COLEC12, GAS6, HLX, PSD2, RBM8A

Column: 41467_2017_212_MOESM4_ESM.xlsx-Hematlas-Genesets-Unnamed_953
Caption: to compute the associations of each ncRNA with over 6000 gene sets18 (Supplementary Data **3**)  Supplementary Data 3
Genes (5): JUN, MATN3, NBPF11, PGM5, TCOF1

Column: 41467_2017_212_MOESM4_ESM.xlsx-Hematlas-Genesets-Unnamed_954
Caption: to compute the associations of each ncRNA with over 6000 gene sets18 (Supplementary Data **3**)  Supplementary Data 3
Genes (5): CDKN2C, DESI1, FBN1, NLE1, PTPRU

Column: 41467_2017_212_MOESM4_ESM.xlsx-Hematlas-Genesets-Unnamed_955
Caption: to compute the associations of each ncRNA with over 6000 gene sets18 (Supplementary Data **3**)  Supplementary Data 3
Genes (5): AXIN2, CLSTN2, DCHS2, FLOT1, HS6ST3

Column: 41467_2017_212_MOESM4_ESM.xlsx-Hematlas-Genesets-Unnamed_956
Caption: to compute the associations of each ncRNA with over 6000 gene sets18 (Supplementary Data **3**)  Supplementary Data 3
Genes (5): ARPP19, LTK, SCUBE3, SIDT1, TMEM254

Column: 41467_2017_212_MOESM4_ESM.xlsx-Hematlas-Genesets-Unnamed_957
Caption: to compute the associations of each ncRNA with over 6000 gene sets18 (Supplementary Data **3**)  Supplementary Data 3
Genes (5): CYP2J2, H4C8, RIMS4, SECISBP2, WWTR1

Column: 41467_2017_212_MOESM4_ESM.xlsx-Hematlas-Genesets-Unnamed_958
Caption: to compute the associations of each ncRNA with over 6000 gene sets18 (Supplementary Data **3**)  Supplementary Data 3
Genes (5): ANKRD53, CAMK2B, CLEC4G, COL27A1, YOD1

Column: 41467_2017_212_MOESM4_ESM.xlsx-Hematlas-Genesets-Unnamed_959
Caption: to compute the associations of each ncRNA with over 6000 gene sets18 (Supplementary Data **3**)  Supplementary Data 3
Genes (5): GPAM, HOXC4, RIN3, SERPINB2, SLC1A2

Column: 41467_2017_212_MOESM4_ESM.xlsx-Hematlas-Genesets-Unnamed_960
Caption: to compute the associations of each ncRNA with over 6000 gene sets18 (Supplementary Data **3**)  Supplementary Data 3
Genes (5): ALX1, CDC25C, MAP3K5, SLC17A7, WFDC3

Column: 41467_2017_212_MOESM4_ESM.xlsx-Hematlas-Genesets-Unnamed_961
Caption: to compute the associations of each ncRNA with over 6000 gene sets18 (Supplementary Data **3**)  Supplementary Data 3
Genes (5): ECEL1, HHIP, KISS1R, L3MBTL1, SCARB2

Column: 41467_2017_212_MOESM4_ESM.xlsx-Hematlas-Genesets-Unnamed_962
Caption: to compute the associations of each ncRNA with over 6000 gene sets18 (Supplementary Data **3**)  Supplementary Data 3
Genes (5): METRNL, PPP1CC, SERTAD4, THBS2, ZNF436

Column: 41467_2017_212_MOESM4_ESM.xlsx-Hematlas-Genesets-Unnamed_963
Caption: to compute the associations of each ncRNA with over 6000 gene sets18 (Supplementary Data **3**)  Supplementary Data 3
Genes (5): EEF1D, MGLL, RASSF5, SIX2, SYT6

Column: 41467_2017_212_MOESM4_ESM.xlsx-Hematlas-Genesets-Unnamed_964
Caption: to compute the associations of each ncRNA with over 6000 gene sets18 (Supplementary Data **3**)  Supplementary Data 3
Genes (5): HOXA10, PLAGL1, PTHLH, RPS18, ZFHX3

Column: 41467_2017_212_MOESM4_ESM.xlsx-Hematlas-Genesets-Unnamed_965
Caption: to compute the associations of each ncRNA with over 6000 gene sets18 (Supplementary Data **3**)  Supplementary Data 3
Genes (5): GABPB2, PLEKHJ1, SORCS1, TENT5C, THBS1

Column: 41467_2017_212_MOESM4_ESM.xlsx-Hematlas-Genesets-Unnamed_966
Caption: to compute the associations of each ncRNA with over 6000 gene sets18 (Supplementary Data **3**)  Supplementary Data 3
Genes (5): ACOT2, CPT1C, LONRF3, NBPF11, ONECUT2

Column: 41467_2017_212_MOESM4_ESM.xlsx-Hematlas-Genesets-Unnamed_967
Caption: to compute the associations of each ncRNA with over 6000 gene sets18 (Supplementary Data **3**)  Supplementary Data 3
Genes (5): C12orf57, GPRC5C, KCNJ10, PTPRU, YRDC

Column: 41467_2017_212_MOESM4_ESM.xlsx-Hematlas-Genesets-Unnamed_968
Caption: to compute the associations of each ncRNA with over 6000 gene sets18 (Supplementary Data **3**)  Supplementary Data 3
Genes (5): DNAH2, GJD2, POU4F1, RUNX2, SCUBE3

Column: 41467_2017_212_MOESM4_ESM.xlsx-Hematlas-Genesets-Unnamed_969
Caption: to compute the associations of each ncRNA with over 6000 gene sets18 (Supplementary Data **3**)  Supplementary Data 3
Genes (5): CHRDL2, DCAF5, LZIC, NR4A3, WNT16

Column: 41467_2017_212_MOESM4_ESM.xlsx-Hematlas-Genesets-Unnamed_970
Caption: to compute the associations of each ncRNA with over 6000 gene sets18 (Supplementary Data **3**)  Supplementary Data 3
Genes (5): CCNB1, CNNM2, DLX3, HMGA2, LHX6

Column: 41467_2017_212_MOESM4_ESM.xlsx-Hematlas-Genesets-Unnamed_971
Caption: to compute the associations of each ncRNA with over 6000 gene sets18 (Supplementary Data **3**)  Supplementary Data 3
Genes (5): EPGN, FOXD3, FOXL2, LARP4B, NFIA

Column: 41467_2017_212_MOESM4_ESM.xlsx-Hematlas-Genesets-Unnamed_972
Caption: to compute the associations of each ncRNA with over 6000 gene sets18 (Supplementary Data **3**)  Supplementary Data 3
Genes (5): CHSY1, CRHR1, ESAM, FGFRL1, PRMT8

Column: 41467_2017_212_MOESM4_ESM.xlsx-Hematlas-Genesets-Unnamed_973
Caption: to compute the associations of each ncRNA with over 6000 gene sets18 (Supplementary Data **3**)  Supplementary Data 3
Genes (5): ASCL4, HOXC5, KIF1B, MAP7D2, SAE1

Column: 41467_2017_212_MOESM4_ESM.xlsx-Hematlas-Genesets-Unnamed_975
Caption: to compute the associations of each ncRNA with over 6000 gene sets18 (Supplementary Data **3**)  Supplementary Data 3
Genes (5): BRINP2, CFTR, NKX2-3, PHF20L1, THAP10

Column: 41467_2017_212_MOESM4_ESM.xlsx-Hematlas-Genesets-Unnamed_976
Caption: to compute the associations of each ncRNA with over 6000 gene sets18 (Supplementary Data **3**)  Supplementary Data 3
Genes (5): DMRT3, SLIT2, VSX2, XAF1, ZBED4

Column: 41467_2017_212_MOESM4_ESM.xlsx-Hematlas-Genesets-Unnamed_977
Caption: to compute the associations of each ncRNA with over 6000 gene sets18 (Supplementary Data **3**)  Supplementary Data 3
Genes (5): APBA1, BIRC3, DUOX1, TCF15, TMPO

Column: 41467_2017_212_MOESM4_ESM.xlsx-Hematlas-Genesets-Unnamed_978
Caption: to compute the associations of each ncRNA with over 6000 gene sets18 (Supplementary Data **3**)  Supplementary Data 3
Genes (5): CDH7, FAM241A, KCNK12, POFUT4, SIM2

Column: 41467_2017_212_MOESM4_ESM.xlsx-Hematlas-Genesets-Unnamed_979
Caption: to compute the associations of each ncRNA with over 6000 gene sets18 (Supplementary Data **3**)  Supplementary Data 3
Genes (5): GPR12, PCDH17, SSTR1, STT3B, TROAP

Column: 41467_2017_212_MOESM4_ESM.xlsx-Hematlas-Genesets-Unnamed_980
Caption: to compute the associations of each ncRNA with over 6000 gene sets18 (Supplementary Data **3**)  Supplementary Data 3
Genes (5): CIART, GNAZ, SHH, SHMT1, TBXT

Column: 41467_2017_212_MOESM4_ESM.xlsx-Hematlas-Genesets-Unnamed_981
Caption: to compute the associations of each ncRNA with over 6000 gene sets18 (Supplementary Data **3**)  Supplementary Data 3
Genes (5): ABL2, NEURL1, RBBP7, TBP, TMOD2

Column: 41467_2017_212_MOESM4_ESM.xlsx-Hematlas-Genesets-Unnamed_982
Caption: to compute the associations of each ncRNA with over 6000 gene sets18 (Supplementary Data **3**)  Supplementary Data 3
Genes (5): HSPA4L, MIA3, PAX2, RRM2B, SIM2

Column: 41467_2017_212_MOESM4_ESM.xlsx-Hematlas-Genesets-Unnamed_983
Caption: to compute the associations of each ncRNA with over 6000 gene sets18 (Supplementary Data **3**)  Supplementary Data 3
Genes (5): BMAL1, GALNT10, GGA2, SLC4A4, TMEM88

Column: 41467_2017_212_MOESM4_ESM.xlsx-Hematlas-Genesets-Unnamed_985
Caption: to compute the associations of each ncRNA with over 6000 gene sets18 (Supplementary Data **3**)  Supplementary Data 3
Genes (5): CBLN4, KHK, RSPO1, SEMA7A, ZEB2

Column: 41467_2017_212_MOESM4_ESM.xlsx-Hematlas-Genesets-Unnamed_987
Caption: to compute the associations of each ncRNA with over 6000 gene sets18 (Supplementary Data **3**)  Supplementary Data 3
Genes (5): DTNB, E2F2, HPSE2, NOG, PEA15

Column: 41467_2017_212_MOESM4_ESM.xlsx-Hematlas-Genesets-Unnamed_988
Caption: to compute the associations of each ncRNA with over 6000 gene sets18 (Supplementary Data **3**)  Supplementary Data 3
Genes (5): ANKRD13C, CPED1, HIC1, PSRC1, SOX9

Column: 41467_2017_212_MOESM4_ESM.xlsx-Hematlas-Genesets-Unnamed_989
Caption: to compute the associations of each ncRNA with over 6000 gene sets18 (Supplementary Data **3**)  Supplementary Data 3
Genes (5): CEP97, COL25A1, MAT2B, PDX1, TMEM163

Column: 41467_2017_212_MOESM4_ESM.xlsx-Hematlas-Genesets-Unnamed_990
Caption: to compute the associations of each ncRNA with over 6000 gene sets18 (Supplementary Data **3**)  Supplementary Data 3
Genes (5): ABCA5, DKK1, TCEA3, TSN, ZNF335

Column: 41467_2017_212_MOESM4_ESM.xlsx-Hematlas-Genesets-Unnamed_991
Caption: to compute the associations of each ncRNA with over 6000 gene sets18 (Supplementary Data **3**)  Supplementary Data 3
Genes (5): ANKRD18A, BPNT2, FLRT2, IRF2, RIMKLA

Column: 41467_2017_212_MOESM4_ESM.xlsx-Hematlas-Genesets-Unnamed_992
Caption: to compute the associations of each ncRNA with over 6000 gene sets18 (Supplementary Data **3**)  Supplementary Data 3
Genes (5): ARHGEF39, CDC42EP3, HEY1, ST8SIA5, STC2

Column: 41467_2017_212_MOESM4_ESM.xlsx-Hematlas-Genesets-Unnamed_993
Caption: to compute the associations of each ncRNA with over 6000 gene sets18 (Supplementary Data **3**)  Supplementary Data 3
Genes (5): CHST7, HNF1B, HOXA4, OTUD6B, PURB

Column: 41467_2017_212_MOESM4_ESM.xlsx-Hematlas-Genesets-Unnamed_994
Caption: to compute the associations of each ncRNA with over 6000 gene sets18 (Supplementary Data **3**)  Supplementary Data 3
Genes (5): CLCN5, KCNK4, LRRC8A, TCEAL1, ZWILCH

Column: 41467_2017_212_MOESM4_ESM.xlsx-Hematlas-Genesets-Unnamed_995
Caption: to compute the associations of each ncRNA with over 6000 gene sets18 (Supplementary Data **3**)  Supplementary Data 3
Genes (5): KCNK12, LIN9, TET2, TMEM41B, USP3

Column: 41467_2017_212_MOESM4_ESM.xlsx-Hematlas-Genesets-Unnamed_997
Caption: to compute the associations of each ncRNA with over 6000 gene sets18 (Supplementary Data **3**)  Supplementary Data 3
Genes (5): FAM24B, FGF10, NUP88, PCSK2, RGS4

Column: 41467_2017_212_MOESM4_ESM.xlsx-Hematlas-Genesets-Unnamed_999
Caption: to compute the associations of each ncRNA with over 6000 gene sets18 (Supplementary Data **3**)  Supplementary Data 3
Genes (5): DMRT3, ELF4, GMPR, PABIR2, ULBP2

Column: 41467_2017_212_MOESM4_ESM.xlsx-Hematlas-Genesets-Unnamed_1000
Caption: to compute the associations of each ncRNA with over 6000 gene sets18 (Supplementary Data **3**)  Supplementary Data 3
Genes (5): ADAMTS15, FZD2, MEIS1, OIP5, TNFAIP3

Column: 41467_2017_212_MOESM4_ESM.xlsx-Hematlas-Genesets-Unnamed_1001
Caption: to compute the associations of each ncRNA with over 6000 gene sets18 (Supplementary Data **3**)  Supplementary Data 3
Genes (5): KY, MAN1C1, PSMB4, PTPRR, ZFYVE28

Column: 41467_2017_212_MOESM4_ESM.xlsx-Hematlas-Genesets-Unnamed_1003
Caption: to compute the associations of each ncRNA with over 6000 gene sets18 (Supplementary Data **3**)  Supplementary Data 3
Genes (5): ALDH3A2, H3C6, PHLDB1, PRMT2IP, SYT7

Column: 41467_2017_212_MOESM4_ESM.xlsx-Hematlas-Genesets-Unnamed_1004
Caption: to compute the associations of each ncRNA with over 6000 gene sets18 (Supplementary Data **3**)  Supplementary Data 3
Genes (5): AHR, CENPH, KCNS2, LGMN, ONECUT2

Column: 41467_2017_212_MOESM4_ESM.xlsx-Hematlas-Genesets-Unnamed_1005
Caption: to compute the associations of each ncRNA with over 6000 gene sets18 (Supplementary Data **3**)  Supplementary Data 3
Genes (5): DIS3L, LDHA, PITX3, SOX14, STMN2

Column: 41467_2017_212_MOESM4_ESM.xlsx-Hematlas-Genesets-Unnamed_1006
Caption: to compute the associations of each ncRNA with over 6000 gene sets18 (Supplementary Data **3**)  Supplementary Data 3
Genes (5): ALOX15, BNC1, DRD5, NR2F2, SLC7A1

Column: 41467_2017_212_MOESM4_ESM.xlsx-Hematlas-Genesets-Unnamed_1007
Caption: to compute the associations of each ncRNA with over 6000 gene sets18 (Supplementary Data **3**)  Supplementary Data 3
Genes (5): BMI1, EFCAB11, FOXE1, P4HA2, STC2

Column: 41467_2017_212_MOESM4_ESM.xlsx-Hematlas-Genesets-Unnamed_1008
Caption: to compute the associations of each ncRNA with over 6000 gene sets18 (Supplementary Data **3**)  Supplementary Data 3
Genes (5): GTSE1, HS3ST3B1, MKX, SHISAL2A, UST

Column: 41467_2017_212_MOESM4_ESM.xlsx-Hematlas-Genesets-Unnamed_1009
Caption: to compute the associations of each ncRNA with over 6000 gene sets18 (Supplementary Data **3**)  Supplementary Data 3
Genes (5): FBN2, GUCY2D, NINJ1, PITX3, TRA2A

Column: 41467_2017_212_MOESM4_ESM.xlsx-Hematlas-Genesets-Unnamed_1010
Caption: to compute the associations of each ncRNA with over 6000 gene sets18 (Supplementary Data **3**)  Supplementary Data 3
Genes (5): CMTM1, MAP3K3, NEUROG2, PCID2, TRIM36

Column: 41467_2017_212_MOESM4_ESM.xlsx-Hematlas-Genesets-Unnamed_1011
Caption: to compute the associations of each ncRNA with over 6000 gene sets18 (Supplementary Data **3**)  Supplementary Data 3
Genes (5): ARID5B, CMTM4, GABRA2, TRHDE, UNC5B

Column: 41467_2017_212_MOESM4_ESM.xlsx-Hematlas-Genesets-Unnamed_1012
Caption: to compute the associations of each ncRNA with over 6000 gene sets18 (Supplementary Data **3**)  Supplementary Data 3
Genes (5): ASB2, CALCR, CNTNAP5, LGR5, OPA1

Column: 41467_2017_212_MOESM4_ESM.xlsx-Hematlas-Genesets-Unnamed_1013
Caption: to compute the associations of each ncRNA with over 6000 gene sets18 (Supplementary Data **3**)  Supplementary Data 3
Genes (5): DACH2, LAMP5, MAGOHB, PPP1CB, SIX1

Column: 41467_2017_212_MOESM4_ESM.xlsx-Hematlas-Genesets-Unnamed_1014
Caption: to compute the associations of each ncRNA with over 6000 gene sets18 (Supplementary Data **3**)  Supplementary Data 3
Genes (5): ANKRD9, C1orf56, DLX5, GSTM3, LGALS3

Column: 41467_2017_212_MOESM4_ESM.xlsx-Hematlas-Genesets-Unnamed_1015
Caption: to compute the associations of each ncRNA with over 6000 gene sets18 (Supplementary Data **3**)  Supplementary Data 3
Genes (5): CDC7, RNF128, TPX2, WDR41, WNT16

Column: 41467_2017_212_MOESM4_ESM.xlsx-Hematlas-Genesets-Unnamed_1017
Caption: to compute the associations of each ncRNA with over 6000 gene sets18 (Supplementary Data **3**)  Supplementary Data 3
Genes (5): C2CD4A, CAST, FBLN7, NKX2-8, THADA

Column: 41467_2017_212_MOESM4_ESM.xlsx-Hematlas-Genesets-Unnamed_1018
Caption: to compute the associations of each ncRNA with over 6000 gene sets18 (Supplementary Data **3**)  Supplementary Data 3
Genes (5): ADAMTS18, FADS1, HOXD3, TRIM47, TTPA

Column: 41467_2017_212_MOESM4_ESM.xlsx-Hematlas-Genesets-Unnamed_1019
Caption: to compute the associations of each ncRNA with over 6000 gene sets18 (Supplementary Data **3**)  Supplementary Data 3
Genes (5): CDX1, GPX1, HMGB2, KLF4, RNF128

Column: 41467_2017_212_MOESM4_ESM.xlsx-Hematlas-Genesets-Unnamed_1020
Caption: to compute the associations of each ncRNA with over 6000 gene sets18 (Supplementary Data **3**)  Supplementary Data 3
Genes (5): AQP5, CKS1B, DDAH1, MLLT3, TMEM109

Column: 41467_2017_212_MOESM4_ESM.xlsx-Hematlas-Genesets-Unnamed_1021
Caption: to compute the associations of each ncRNA with over 6000 gene sets18 (Supplementary Data **3**)  Supplementary Data 3
Genes (5): AKIRIN2, BARX2, CLCN5, H2AZ2, VSX1

Column: 41467_2017_212_MOESM4_ESM.xlsx-Hematlas-Genesets-Unnamed_1022
Caption: to compute the associations of each ncRNA with over 6000 gene sets18 (Supplementary Data **3**)  Supplementary Data 3
Genes (5): ANK1, CDX2, COMP, RPL39L, SLC30A3
